Paper: PMC4822158
Source: Rummagene, which extracts columns of genes from supplementary tables. Genes are given as human symbols even where the study used another organism, and not in the table's order.

Column: fonc-06-00078.nxml--Family
Caption: are coded by two different genes, which may further generate two distinct isoforms: PP2A-A (PPP2R**1**)  PP2A subunits and reported alterations in AMLAOncogenic c-KIT mutations decrease protein levels (29)PPP2R1BDownregulation (33). Data collected as part of the Cancer Genome Atlas (TCGA)CPPP2CBBDownregulation at protein level (16, 19)Downregulation (32)PPP2R2BSomatic mutation (one AML case) [Data collected as part of the Cancer Genome Atlas (TCGA)]PPP2R2CPPP2R2DB′PPP2R5BHigh expression (33). Data collected as part of the Cancer Genome Atlas (TCGA)PPP2R5CPPP2R5DPPP2R5EB′′PPP2R3BPPP2R3CB′′′STRN3STRN4
Genes (13): PPP2CB, PPP2R1B, PPP2R2B, PPP2R2C, PPP2R2D, PPP2R3B, PPP2R3C, PPP2R5B, PPP2R5C, PPP2R5D, PPP2R5E, STRN3, STRN4
